Gene lists read by software from the paper's tables and supplementary files (Rummagene). Names were converted to human gene symbols, whatever the organism studied; row order is not kept.

Genes (62): AATF, ACTB, ALX4, ATG4B, CBLL2, COPS2, COPS5, CREB1, DIDO1, DNMBP, ELF4, ENO1, EP300, ESR2, ETV1, EYA1, FOXJ2, GATA4, GTF2F2, HIVEP1, HMX1, HR, IKZF5, IRF5, KDM2A, KLF14, MTA2, MYC, NSD2, OVOL1, PCGF3, PDK1, POU2AF1, PRDM2, PRMT3, PSIP1, PTK2, RAX2, RBAK, SCRT1, SMC1A, SP1, TAF15, TBX21, TCF21, TFAP2A, TMEM121B, ZBTB14, ZBTB22, ZFAND3, ZNF12, ZNF132, ZNF267, ZNF497, ZNF527, ZNF569, ZNF57, ZNF7, ZNF768, ZNF77, ZSCAN16, ZSCAN23
Column: pgen.1004192.s008.xlsx-Supplementary_Table_dqtl_paper-Unnamed_5
Caption: identified individual lists of proteins-pQTL pairs that both associate with cisplatin or paclitaxel phenotypes (**Table S4**)  SNPS correlated with drugs that are also pQTLs. Genome-wide association results (p<10−3) on two cellular phenotypes (growth inhibition and apoptosis) for both cisplatin and paclitaxel were analyzed for pQTLs (p<10−4) and are listed.(XLSX)  Click here for additional data file

Genes (83): AATF, ACTB, AFF2, ALX4, ATF2, ATG4B, CBLL2, CDKN2B, COPS2, COPS5, CREB1, DIDO1, EIF4EBP1, ELF4, ENO1, EP300, ESR2, ETV1, EYA1, FOXJ2, FOXO1, GAB1, GATA4, GSK3B, GTF2F2, HIVEP1, HMX1, HR, IKZF5, IRF5, JUNB, KDM2A, KLF14, MET, MNX1, MTA2, MYC, NCKAP1L, NFKBIA, NSD2, OVOL1, PCGF3, PDK1, PLCG2, POU2AF1, PRDM2, PRMT3, PSIP1, PTK2, RAX2, RB1, RBAK, RHOC, RPS6, RPS6KB1, SCRT1, SMC1A, SP1, SRC, STAT3, TAF15, TBX21, TCF21, TFAP2A, TMEM121B, TRIM13, TUB, ZBTB14, ZBTB22, ZFAND3, ZNF12, ZNF132, ZNF266, ZNF267, ZNF497, ZNF527, ZNF569, ZNF57, ZNF7, ZNF768, ZNF77, ZSCAN16, ZSCAN23
Column: pgen.1004192.s008.xlsx-Supplementary_Table_dqtl_paper-Unnamed_6

Genes (77): ACTB, ALX4, ATF2, ATG4B, CBLL2, CDKN2B, COPS2, COPS5, CREB1, DIDO1, EIF4EBP1, ELF4, ENO1, EP300, ESR2, ETV1, EYA1, FOXJ2, FOXO1, GAB1, GATA4, GSK3B, GTF2F2, HIVEP1, HMX1, HR, IKZF5, IRF5, JUNB, KDM2A, MET, MNX1, MTA2, MYC, NCKAP1L, NFKBIA, NSD2, OVOL1, PCGF3, PDK1, PLCG2, POU2AF1, PRDM2, PRMT3, PSIP1, PTK2, RAX2, RB1, RBAK, RHOC, RPS6, RPS6KB1, SMC1A, SP1, SRC, STAT3, TBX21, TCF21, TFAP2A, TMEM121B, TRIM13, ZBTB14, ZBTB22, ZFAND3, ZNF12, ZNF132, ZNF266, ZNF267, ZNF497, ZNF527, ZNF569, ZNF57, ZNF7, ZNF768, ZNF77, ZSCAN16, ZSCAN23
Column: pgen.1004192.s008.xlsx-Supplementary_Table_dqtl_paper-Unnamed_7

Genes (309): AATF, AFF1, AFF2, AFF3, AIRE, AKAP17A, ALX4, APTX, ARFGAP2, ARID3B, ATG4B, ATXN2, BARHL2, BAZ1A, BLZF1, BNC2, BTBD3, BTF3, CBFA2T3, CBLL2, CCT4, CDX1, CDX2, CERS4, CFAP20, CHD1L, CIAO1, CNPY3, COPS2, COPS5, CORO1A, CREB5, CTNNB1, DIDO1, DMTF1, DR1, DYNC2I1, E4F1, EBF1, EBF2, EGR3, EGR4, ELF1, ELF2, ELF4, ELL2, EMX2, ENO1, EOMES, EP300, ERCC3, ERG, ESR1, ESR2, ESRRG, ETS2, ETV1, ETV3, ETV4, EWSR1, EYA1, FBN1, FOXD2, FOXF2, FOXI1, FOXJ1, FOXJ2, FOXN2, FOXO3, FOXO4, GAB1, GATA4, GATAD2B, GCM1, GFI1B, GSC2, GTF2A1, GTF2A2, GTF2F2, GZF1, HCFC1, HIC1, HIF1AN, HIPK2, HIVEP1, HLX, HMBOX1, HMGB3, HMX1, HOXA2, HOXB7, HOXC6, HOXD1, HOXD10, HOXD9, HR, HSFY1, HTT, IGHMBP2, IKZF3, IKZF4, IKZF5, INSM1, IRF4, IRF5, IRX1, ISL2, KAT6B, KDM2A, KDM2B, KDM6A, KEAP1, KLF14, KLF3, KLHL12, KLHL14, LIMA1, LMX1A, LRRC14, LSR, MAGEA9, MANSC1, MAZ, MBD1, MED12, MED16, MED17, MIER3, MKX, MLXIPL, MNX1, MPND, MRPS15, MSL3, MTA2, MTF2, MYB, MYC, NACC2, NCKAP1L, NFE2L3, NFIC, NFIX, NFKB1, NKX3-2, NOBOX, NPAS1, NR2C1, NR2F2, NR2F6, NSD2, NUP98, ONECUT2, OSR1, OVOL1, PAWR, PAX6, PAX8, PBX2, PCGF3, PHF11, PLCG1, PLRG1, POU2AF1, PRDM14, PRDM2, PREB, PRMT3, PSIP1, PTK2, PURA, RAX2, RB1, RBAK, RCOR1, REL, RIN3, RIOX1, RRN3, RTRAF, RUFY3, RUNX1, RUNX2, SAP30BP, SCML1, SCRT1, SEMA4A, SETD2, SETD4, SIM2, SMC1A, SNAPC3, SOX11, SOX13, SOX4, SP100, SPHK2, SYNE2, TADA2A, TAF15, TAMM41, TANK, TARDBP, TBPL1, TBX10, TBX19, TBX21, TBX5, TCF21, TFAP2A, TFAP2B, TFB1M, TFCP2L1, TIAL1, TLX2, TMEM121B, TMEM259, TRIM13, TRIM26, TRIM3, TRIM34, TRIM56, TUB, TULP1, TWIST1, UHRF2, USE1, USF1, VPS72, YBX3, ZBTB14, ZBTB18, ZBTB22, ZBTB33, ZBTB40, ZBTB49, ZBTB6, ZBTB9, ZFAND3, ZFP1, ZFP28, ZFP36L1, ZKSCAN3, ZMYM6, ZMYND11, ZMYND8, ZNF12, ZNF132, ZNF154, ZNF16, ZNF17, ZNF174, ZNF182, ZNF2, ZNF200, ZNF207, ZNF219, ZNF239, ZNF253, ZNF266, ZNF267, ZNF276, ZNF286A, ZNF318, ZNF319, ZNF326, ZNF385A, ZNF414, ZNF415, ZNF419, ZNF426, ZNF433, ZNF441, ZNF471, ZNF491, ZNF497, ZNF527, ZNF529, ZNF551, ZNF558, ZNF569, ZNF57, ZNF573, ZNF575, ZNF579, ZNF580, ZNF613, ZNF619, ZNF630, ZNF682, ZNF683, ZNF688, ZNF691, ZNF7, ZNF701, ZNF703, ZNF75D, ZNF768, ZNF77, ZNF775, ZNF778, ZNF785, ZNF79, ZNF830, ZSCAN16, ZSCAN2, ZSCAN21, ZSCAN25, ZUP1
Column: pgen.1004192.s009.xlsx-Sheet1-Table_S5_Details_regarding_antibodies_used_in_this_study
Caption: isoforms across three biological replicates of 68 LCLs. Additional antibody details are listed in **Table S5**  Antibodies used in this study. Information regarding the companies, antigens and gene names for the antibodies quantified in the 68 samples is provided.(XLSX)  Click here for additional data file

Genes (334): AATF, ABCC5, ACTB, AFF1, AFF2, AFF3, AIRE, AKAP17A, ALX4, APTX, ARFGAP2, ARID3B, ATG4B, ATXN2, BARHL2, BAZ1A, BCL2, BLZF1, BNC2, BTBD3, BTF3, CBFA2T3, CBLL2, CCT4, CDX1, CDX2, CERS4, CFAP20, CHD1L, CIAO1, CNPY3, COL5A2, COPS2, COPS5, CORO1A, CREB5, CRKL, CTNNB1, DIDO1, DMTF1, DR1, DYNC2I1, E4F1, EBF1, EBF2, EEF2K, EGR3, EGR4, ELF1, ELF2, ELF4, ELL2, EMX2, ENO1, EOMES, EP300, ERBB2, ERBB3, ERCC3, ERG, ESR1, ESR2, ESRRG, ETS2, ETV1, ETV3, ETV4, EWSR1, EYA1, FBN1, FOXD2, FOXF2, FOXI1, FOXJ1, FOXJ2, FOXN2, FOXO1, FOXO3, FOXO4, GAB1, GATA4, GATAD2B, GCM1, GFI1B, GSC2, GSK3A, GTF2A1, GTF2A2, GTF2F2, GZF1, HCFC1, HIC1, HIF1AN, HIPK2, HIVEP1, HLX, HMBOX1, HMGB3, HMX1, HOXA2, HOXB7, HOXC6, HOXD1, HOXD10, HOXD9, HR, HSFY1, HTT, IGHMBP2, IKZF3, IKZF4, IKZF5, INSM1, IRF4, IRF5, IRX1, ISL2, KAT6B, KDM2A, KDM2B, KDM6A, KEAP1, KLF14, KLF3, KLHL12, KLHL14, LIMA1, LMX1A, LRRC14, LSR, MAGEA9, MANSC1, MAZ, MBD1, MED12, MED16, MED17, MET, MIER3, MKX, MLXIPL, MNX1, MPND, MRPS15, MSL3, MTA2, MTF2, MYB, NACC2, NCKAP1L, NFE2L3, NFIC, NFIX, NFKB1, NKX3-2, NOBOX, NPAS1, NR2C1, NR2F2, NR2F6, NSD2, NUP98, ONECUT2, OSR1, OVOL1, PAWR, PAX6, PAX8, PBX2, PCGF3, PHF11, PLCG1, PLCG2, PLRG1, POU2AF1, PRDM14, PRDM2, PREB, PRKCZ, PRMT3, PRRT2, PSIP1, PTEN, PTK2, PURA, RAF1, RAX2, RB1, RBAK, RCOR1, REL, RHOC, RIN3, RIOX1, RPS6, RPS6KB1, RRN3, RTRAF, RUFY3, RUNX1, RUNX2, SAP30BP, SCML1, SCRT1, SEMA4A, SERPINB5, SETD2, SETD4, SGK1, SIM2, SMC1A, SNAPC3, SOX11, SOX13, SOX4, SP1, SP100, SPHK2, SRC, STAT3, STAT5A, SYNE2, TADA2A, TAF15, TAMM41, TANK, TARDBP, TBPL1, TBX10, TBX19, TBX21, TBX5, TCF21, TFAP2A, TFAP2B, TFB1M, TFCP2L1, TIAL1, TLX2, TMEM121B, TMEM259, TP53, TRIM13, TRIM26, TRIM3, TRIM34, TRIM56, TUB, TULP1, TWIST1, UHRF2, USE1, USF1, VPS72, YBX3, ZBTB14, ZBTB18, ZBTB22, ZBTB33, ZBTB40, ZBTB49, ZBTB6, ZBTB9, ZFAND3, ZFP1, ZFP28, ZFP36L1, ZKSCAN3, ZMYM6, ZMYND11, ZMYND8, ZNF12, ZNF132, ZNF154, ZNF16, ZNF17, ZNF174, ZNF182, ZNF2, ZNF200, ZNF207, ZNF219, ZNF239, ZNF253, ZNF266, ZNF267, ZNF276, ZNF286A, ZNF318, ZNF319, ZNF326, ZNF385A, ZNF414, ZNF415, ZNF419, ZNF426, ZNF433, ZNF441, ZNF471, ZNF491, ZNF497, ZNF527, ZNF529, ZNF551, ZNF558, ZNF569, ZNF57, ZNF573, ZNF575, ZNF579, ZNF580, ZNF613, ZNF619, ZNF630, ZNF682, ZNF683, ZNF688, ZNF691, ZNF7, ZNF701, ZNF703, ZNF75D, ZNF768, ZNF77, ZNF775, ZNF778, ZNF785, ZNF79, ZNF830, ZSCAN16, ZSCAN2, ZSCAN21, ZSCAN25, ZUP1
Column: pgen.1004192.s009.xlsx-Sheet1-Unnamed_1

Genes (85): AATF, ACTB, AIRE, ALX4, ATG4B, ATXN2, BTBD3, CBLL2, COPS2, COPS5, CORO1A, CREB1, DIDO1, DNMBP, ELF4, ENO1, EP300, ESR2, ETV1, EYA1, FOXJ2, GATA4, GTF2F2, HIVEP1, HMX1, HOXD1, HR, IGHMBP2, IKZF5, IRF5, KDM2A, KLF14, KLF3, KLHL14, MLXIPL, MTA2, MTF2, MYC, NSD2, OSR1, OVOL1, PCGF3, PDK1, POU2AF1, PRDM2, PRMT3, PSIP1, PTK2, RAX2, RBAK, RUFY3, SAP30BP, SCRT1, SMC1A, SOX4, SP1, TAF15, TANK, TBX19, TBX21, TCF21, TFAP2A, TFB1M, TFCP2L1, TMEM121B, TRIM56, TUB, ZBTB14, ZBTB22, ZFAND3, ZNF12, ZNF132, ZNF207, ZNF267, ZNF497, ZNF527, ZNF569, ZNF57, ZNF580, ZNF7, ZNF768, ZNF77, ZSCAN16, ZSCAN23, ZSCAN25
Column: pgen.1004192.s006.xlsx-Sheet1-Table_S2_Relationship_between_drug_phenotypes_and_proteins
Caption: respectively, and 47 and 39 proteins were associated with cisplatin-induced apoptosis and cytotoxicity, respectively. **Table S2**  Relationship between drug phenotypes and proteins. The mixed effect model (MEM) p-value and beta for all nominal (p<0.05) correlations between each phenotype (5 µM cisplatin apoptosis, 5 µM cisplatin cytotoxicity, 12.5 nM paclitaxel apoptosis, 12.5 nM paclitaxel cytotoxicity) and proteins are listed.(XLSX)  Click here for additional data file

Genes (110): AATF, ACTB, AFF2, AIRE, AKT2, ALX4, ATF2, ATG4B, ATXN2, BTBD3, CBLL2, CDKN2B, COPS2, COPS5, CORO1A, CREB1, DIDO1, EIF4EBP1, ELF4, ENO1, EP300, ESR2, ETV1, EYA1, FOXJ2, FOXO1, GAB1, GATA4, GSK3B, GTF2F2, HIVEP1, HMX1, HOXD1, HR, IGHMBP2, IKZF5, IRF5, JUNB, KDM2A, KLF14, KLF3, KLHL14, MAP2K1, MET, MLXIPL, MNX1, MTA2, MTF2, MYC, NCKAP1L, NFKBIA, NSD2, OSR1, OVOL1, PCGF3, PDK1, PLCG2, POU2AF1, PRDM2, PRKCZ, PRMT3, PSIP1, PTEN, PTK2, RAX2, RB1, RBAK, RELA, RHOC, RPS6, RPS6KB1, RUFY3, SAP30BP, SCRT1, SMC1A, SOX4, SP1, SRC, STAT3, TAF15, TANK, TBX19, TBX21, TCF21, TFAP2A, TFB1M, TFCP2L1, TMEM121B, TRIM13, TRIM56, TUB, ZBTB14, ZBTB22, ZFAND3, ZNF12, ZNF132, ZNF207, ZNF266, ZNF267, ZNF497, ZNF527, ZNF569, ZNF57, ZNF580, ZNF7, ZNF768, ZNF77, ZSCAN16, ZSCAN23, ZSCAN25
Column: pgen.1004192.s006.xlsx-Sheet1-Unnamed_1

Paper: PMC3974641
